Gene lists read by software from the paper's tables and supplementary files (Rummagene). Names were converted to human gene symbols, whatever the organism studied; row order is not kept.

Genes (1049): MARCO C1QTNF5 SLCO2B1 AIF1 LY96 CDT1 SULF1 RCOR2 GREM1 SRGN TM6SF1 SNX10 APOD FMO2 CXCL5 CHRDL2 PCSK9 CD38 ADAMTS1 MUC6 FGF7 LIMS2 OLFML2B MAGEA6 TRIB3 PPP1R1B CCL22 SST COL11A1 CLDN18 MMP25 HAPLN3 POU2AF1 DACT1 CD302 GNGT2 ENTPD1 IKZF1 HLA-DOB ADAMTS2 IL2RB EML1 CHI3L2 TFCP2L1 PTPRM SIRPG CD69 GIMAP5 PI16 TBXAS1 LPAR1 PLCG2 OGN SLC29A4 HPGD RAP1GAP CDH5 FERMT2 TNFRSF11B CD1C PPP1R14C HES6 CLEC12A CALCRL PNOC CXCL17 CD96 COL7A1 SYNPO2 CKB LTA ANXA6 IGF1 CMTM3 CRISPLD2 CST7 TSC22D3 PODXL2 FRMD6 ABCA1 PIGR EPB41L3 CD86 APOBEC3C CTSW MS4A4A AKR1B10 UBD ADH1A NOTUM BARX1 ELAPOR1 IGFBP6 SDS PTPRCAP VSNL1 GAS7 MSRB3 CYP1B1 AGT BEX4 PALM POSTN HLA-DMA MATN2 PLXDC2 C1QA CLDN3 AXL TCL1A GZMK LYVE1 STON1 MFAP5 RGMA ERAP2 EOMES CTSK C1R CLDN5 C3AR1 SLC9A9 DHCR7 GKN2 CDH17 KLHL6 BTK KRT7 EBF1 COL6A2 CD4 SPON1 GBP5 ETV4 MAGEA3 TNC TBC1D10C PLA2G7 SSPN CD40 FGD2 PREX1 SEMA6A PDCD1 CCL3L1 GPR65 ABI3BP TRAT1 TYROBP ABI3 GZMM ACTA2 MAP4K1 CD8A ANPEP GEM ARHGDIB PIK3CG ITPR1 ITGAL GIMAP2 SOD3 KLRD1 RGL1 ALOX5 PLEK PCOLCE OLFML3 IGLL1 MXRA5 CNTNAP2 CYBB UBE2C ICAM3 CD36 FERMT3 MAFB C7 HDC TEK TIPE2 EMCN ANGPTL2 MEF2C TNFRSF17 TLR7 AOAH FSCN1 TCEAL2 CD3E UBASH3A AADAC KANK2 MSN CILP P2RY8 LDOC1 MMP11 COL15A1 MT1G SLAMF1 P2RY14 EVL SETBP1 KIT PI3 COLEC12 PALLD CTLA4 CTSG NEXN ASPHD2 GJA4 A2M BTG2 SALL4 COL5A1 CPE CD14 GIMAP7 TAP1 GLT8D2 GUCY2C ISLR CYYR1 MUC20 EFEMP1 IFIT2 CD1D FOLR2 SGCE TOP2A ITGA11 LAYN SLC2A3 DOCK8 UBE2L6 CEACAM5 HLA-DQB1 PBK LRRC32 CCL21 ANTXR1 CD300A CDX2 TCN2 NKG7 SLC2A1 CD3D IL1B CD34 FPR3 FGR SNRPN FCGBP LRP4 ZBED2 INMT CXCR3 FOXF1 IFI44L RFTN1 FMNL1 LAX1 LAMA2 ARHGAP15 ADH4 FNDC1 OSCAR AEBP1 PRELP PTGIS NCF2 MEP1A IL10RA OASL MSMB P2RY10 BST2 FLRT2 MMP9 CCR1 DOCK11 RECQL4 TNFSF12 SLCO2A1 RASGRP2 STAB1 C1QB GIMAP6 LPXN DPYD PPP1R16B MEOX2 WNT2 ISG20 CALD1 ADRA2A APOBEC3H GBP4 ADAMDEC1 HMOX1 IGSF6 GYPC FCER1G SCD GABRP SCGB2A1 GPR34 MYLK CXCL9 MYL9 TLR8 SLC11A1 TNFSF10 GPX3 EDNRA PDCD1LG2 BIRC3 TACR2 TNFRSF9 ZSCAN18 PRICKLE2 CD274 CLEC14A SCNN1A IFI30 IGFBP4 BCAS1 NDN PSMB10 KLF2 IRF4 CD209 HLA-F CTSC TAGLN PLN AKR1B1 HLA-DRB1 ROR2 MUC5AC CEACAM6 CD79A ENTPD8 HCST PRAP1 COL12A1 VCAM1 SIT1 ELN PDE7B JAM3 CEL MAP1B DMBT1 PLA2G4F TNFRSF13B TFF1 COL14A1 GGT5 ITGB7 LY86 RCSD1 FNBP1 MAF CAMK2N1 IGFBP5 RGS1 KCNJ8 MIA TAP2 HCK FILIP1L HJURP REEP6 DDX60 HAVCR2 MPEG1 RAB31 VAV1 DUSP1 BASP1 PTGER2 PRDM1 GOLT1A MAN1C1 IFIH1 REG3A GIMAP1 MYO1G LGALS1 GKN1 CCL13 CRYAB TMTC1 CCL20 HLA-DRB5 RHOJ MFNG FCGR2A PDGFRL PIK3CD GPR68 FUT3 APOE C5AR1 PSCA STAT5A TLR4 ALOX5AP GFPT2 MMP1 IL6 ITK SULT1C2 CCL19 HMGCS2 VIP MYADM SYT11 ANXA1 SFRP2 FMOD PDGFRB PGM5 HFE LMOD1 DUOXA2 PID1 TXNIP ATP8B4 ITGA4 CFD STOM TK1 PMP22 HLA-DQA1 IFI44 ARHGAP25 DCN CD84 ZNF683 MDFIC PDGFRA FCER2 CLIP3 CPXM1 HLA-DOA RNF186 IL2RG WNK4 BGN CH25H HAND2 HOPX GREM2 PRRX1 ADA MLXIPL RNASE1 RASL12 SPOCK2 PDE4B IL27RA SYT7 SLFN11 CD163 CTSE CYP2C18 SPOCK1 ANXA10 CAV1 LAMP3 LXN TSHZ3 IL12RB1 C14orf132 MSC ENG CLDN11 CD247 RNF150 IRF1 SLIT3 EMILIN1 SPARCL1 ZNF521 CIITA ISL1 CA4 SLC39A5 CD6 VPREB3 HLA-DQA2 STAT1 PROX1 FBLN1 GPNMB TLR1 GPSM3 COL8A2 LOX RAMP2 FGFR3 WIPF1 TCEA3 SERPINE1 CHGA RAMP3 CPA3 PLAC9 CLIC4 ACTG2 MS4A6A COL10A1 CD28 IGFBP7 CTHRC1 BTN3A2 HLA-DRA BATF2 RECK C1orf162 MYH11 FBLN2 VIM MFAP4 SAA1 XAF1 IL16 TTR BANK1 MGP P2RY13 GMFG PLEKHO1 REEP1 BNC2 ZEB2 MMP12 GM2A HSD11B1 PIK3IP1 GNLY SLA PLA1A PARVG PDLIM3 LGALS9 CDX1 FCRLA CST1 GSN DIO2 DNMT3B SIGLEC1 AQP9 PSMB8 CASP1 TPSAB1 C3 DOK2 VWA2 NNMT CNN1 APOBEC3G SAMD9L NCF1 IFIT1 PDK4 S100A7 TNFSF13B PDPN IL18RAP AQP1 ALDOB CD300LF SAMSN1 ETV7 FAP TSPAN7 EPDR1 SMOC2 FPR1 GNG2 ATP6V1C2 LILRB2 LYL1 JAM2 TFF3 CD48 TTK NLRC5 RBPMS2 AOC3 CCL8 ALDH3A1 CDCA5 CD79B RASSF2 CD3G SPP1 LRRC25 ITGAM TGFB1I1 CCR7 BOC GNG11 GNG7 BMP7 MYOM1 IFI35 GBP1 PIM2 IGFBP3 PGC DPEP2 APOL3 MMP3 SERPINE2 ARHGEF6 MUC17 COL6A1 DOCK2 LCP2 SVEP1 TM4SF20 VIL1 TLR10 PRSS2 CXCL10 NPC1L1 COL6A3 WDR72 HCLS1 EVI2A PLAU MAOB CR2 EBI3 FAS DKK3 WAS PECAM1 VANGL2 GHR TMEM140 TM4SF5 SCARA3 CCL5 CD5 GBP2 IFI16 PAPLN CD37 QPRT CYSLTR1 SLC24A3 CD74 GPBAR1 THBS2 CCL2 SIGLEC10 ADH1B PTAFR MX1 SFRP1 GIMAP8 SUCNR1 SLC6A8 MT2A TM4SF4 RNASE6 RGS18 IL33 GLIPR1 PTGDS SPI1 ANGPTL1 SLC26A3 CLEC10A TUBB6 TIMP2 EPHA3 CYP2W1 FRZB MMP7 IL2RA HLA-DPB1 CLEC4A ETS1 TYRP1 EPSTI1 DPYSL3 BTN3A1 LST1 PRF1 CA9 MS4A1 S100A9 ATP1A2 ANKRD29 CYBRD1 KCNE2 KIF12 HLA-C SELP DNASE1L3 RBP4 TRIM22 FCN1 PCDH18 WNK2 LUM THY1 CD248 NR2F1 AIM2 ITM2A TGFBR2 CCL18 CPXM2 PTGER1 CCR5 GP2 RTP4 THBS1 CX3CR1 KRT20 KCNMB1 MICB BATF OLR1 ARHGAP9 FBN1 CD22 HLA-DQB2 TRAF3IP3 SCRG1 LILRB4 LAG3 HLA-DMB CD72 KCTD12 FCRL3 MYO7B SH2B3 HVCN1 SOX18 DPEP1 DUOX2 PGA3 RNF19B PODN LYZ REG1B CTSS SLC15A1 PSMB9 CA2 VSIG2 C1orf54 CAPN9 SI FOXF2 PTGS1 PLA2G2A RPS4Y1 PTPRC COL1A1 RARRES2 HLA-B SUSD3 PSAT1 RGS5 DACT3 KCNMA1 CD2 CMBL HSPB8 ACP5 PPP1R3C CD53 FAM3B RUNX3 CMKLR1 TMEM119 A1CF HOXA10 SHISA3 SLAMF8 MT1M SOCS1 TGM2 KLRB1 PSTPIP1 RSAD2 APLN TNFRSF4 CXCL11 MS4A2 FAM3D CXCL12 ADH1C CXCL14 SPARC HK3 TMEM47 SORBS1 TIMP3 ISG15 IRAG2 FUT6 HSPB7 TRIP13 EMP3 MYEOV IFNG CCL3 SLC7A4 FABP4 RGS19 CCDC80 PILRA EFHD1 LAP3 GZMA IL32 IL1RN CLRN3 LAMA4 INSM1 GZMB SELPLG IFIT3 FBLN5 ARHGAP30 RAC2 HOXB8 JPH1 LSP1 ENPP2 IFITM1 VWF OLFML1 VAMP5 ICOS NCF4 F13A1 REG4 PPARGC1A APBB1IP C1QC DDR2 NKD2 VSIG1 TPX2 JAK2 COL3A1 IYD WFDC2 MYO1F OAS3 ESAM CCNE1 FAM107A SLC15A3 SLA2 GSPT2 OLFM1 MSR1 PLA2G10 SLAMF7 TAGAP MAGEA12 SRPX TFF2 OSM LGMN RERG SFRP4 C6orf58 ST8SIA4 GAS1 RASSF5 COL8A1 CX3CL1 CD19 TNS1 PTPN22 CD7 MEOX1 RASGRP1 CD93 MNDA TRPV2 GZMH CXCR6 CTSO GRB7 ZAP70 SCARA5 MPDZ HEG1 SH2D1A FXYD6 PTPN7 ADRB2 DIXDC1 TREM2 REG1A GFI1 CLEC3B IL18BP AKNA HSPB6 LIPF APOC1 CD8B MCM2 TNFAIP6 MRGPRF CSF1R CCL4 IL7R CD52 TGFB3 CD27 FCGR3A THBS4 IRF8 PROM2 CSF3R DOCK10 RSPO3 LIPA ARMCX1 DPT CXCL13 AKAP12 ONECUT2 PDE1A FLNA ITLN1 TMEM100 VEGFC OAS2 SLC7A5 CCL11 AURKB TPM2 COL1A2 TMEM158 KIR2DL4 ITGB2 COX7A1 MUC13 AZGP1 MMRN1 FLNC PPP1R12B GIMAP4 SERPINF1 SGCA PPP1R14A MS4A7 LCK TMT1A FCGR1A ALDH1A3 SLIT2 FOSB CCR2 GHRL FCER1A AURKA SLC2A5 ECM2 PCSK1N PGA5 EFEMP2 RCAN2 EGR2 VSIG4 OMD STX11 IL21R SPINK4 CSAG1 HEYL GGT6 MAL CORO1A CYGB FHL1 MMP2 HLA-E SASH3 KLF9 LDB2 SELL MAMDC2 BTN3A3 KLK6 SH3BGRL CCL4L2 PROM1 ABCA8 SPIB CDH11 CLEC2B SERPING1 CENPF FMO3 DES FASLG CHRDL1 SLAMF6 TNFRSF1B NCKAP1L LAPTM5 C1S CASQ2 CXCR4 PYHIN1 BLK FGL2 MOXD1 CSF2RB IL4I1 STAT4 SP140 CCL28 LCP1 RGS10 TCF21 ITGAX SQLE ADAMTS8 SLC1A3 FSTL1 LTB RAB32 EVI2B HLA-DPA1 TNFSF4 LTF CFH
Column: 12920_2024_2082_MOESM3_ESM.xlsx-1-Gene

Paper: PMC11734330
